Paper: PMC13625780
Gene lists read by software from the paper's tables and supplementary files (Rummagene). Names were converted to human gene symbols, whatever the organism studied; row order is not kept.

Column: mmc7.xlsx-Sheet1-Unnamed_1
Genes (10): ATG9A COL1A2 EGF IMP4 LAMTOR1 MRPS2 RPS28 SEC13 SESN1 SNRPE
